Paper: PMC12093853
Gene lists read by software from the paper's tables and supplementary files (Rummagene). Names were converted to human gene symbols, whatever the organism studied; row order is not kept.

Column: 12951_2025_3459_MOESM1_ESM.docx-0-Gene
Genes (10): IFNAR1 CXCL9 CCL2 MMP9 CXCL11 IFNB1 CCL5 TLR4 MT-CO2 IL6
